Paper: PMC8965026
Gene lists read by software from the paper's tables and supplementary files (Rummagene). Names were converted to human gene symbols, whatever the organism studied; row order is not kept.

Column: fimmu-13-842340.nxml--Gene_symbol
Caption: pathway proteins. The assay showed 10 potential candidates that may interact with N-SLP65 ( **Table 1**)  SLP65 interaction partners as identified by split-ubiquitin yeast-two-hybrid assayPCGF2MAP1BPKM2KIF21BKBTBD6PQBP1HSP90AB1GPATC3TNRC18ARHGEF2
Genes (10): MAP1B PKM ARHGEF2 HSP90AB1 GPATCH3 PCGF2 PQBP1 KBTBD6 KIF21B TNRC18
